Paper: PMC10905000
Source: Rummagene, which extracts columns of genes from supplementary tables. Genes are given as human symbols even where the study used another organism, and not in the table's order.

Column: mmc3.xlsx-GBM_signatures-NefMES
Genes (95): ASNS DNAJB9 AKAP12 ENO2 ATF3 NDRG1 SERPINE1 IGFBP7 GBE1 FN1 SERTAD1 SLC39A14 LGALS3 BNIP3 EFEMP1 SLC6A6 INSIG2 APOE CTSB ADM PLP2 GJA1 PRDX6 MT2A C3 ERO1A CDKN1A HILPDA RCAN1 ANXA1 C1R MT1X S100A11 S100A16 HSPA9 CLIC1 DDIT3 XPOT PGK1 HSPA5 SLC2A3 P4HA1 GSN TNFRSF1A FTL SERPING1 TAGLN2 NAMPT RPL21 NPC2 ACTN1 LDHA UFM1 ANGPTL4 SOD2 WARS1 SQSTM1 EMP3 EPAS1 PPP1R15A ANXA2 MGST1 MT1E CA9 A2M IGFBP3 GOLT1B TRIB3 CLIC4 SLC2A1 C1S TRAM1 EGLN3 NNMT GFPT2 IFITM3 TIMP1 MGP PFKP EMP1 TUBA1C SERPINA3 LGALS1 TCIM S100A10 GDF15 WWTR1 CHI3L1 NRN1 VIM PLOD2 CD44 BNIP3L SPP1 HERPUD1

Column: mmc3.xlsx-GBM_signatures-NefAC
Genes (39): TSPAN7 HOPX ANXA5 HEY1 ATP1B2 SLC1A3 TMT1B MT3 PCDHGC3 S100A16 PMP22 BCAN MLC1 GPM6B SPARC EDNRB DBI GFAP PON2 TTYH1 HEPN1 RAMP1 CST3 PLTP PTPRZ1 CLU GATM FABP7 RAB31 PRCP SPARCL1 AGT ATP1A2 F3 S100B PMP2 NDRG2 AQP4 PLPP3

Column: mmc3.xlsx-GBM_signatures-NefOPC
Genes (49): EPB41L2 PLP1 RNF13 FABP5 APOD FGF12 NLGN3 BCAS1 FIBIN VCAN NEU4 THY1 GPR17 CNP OMG GPR37L1 LIMA1 PGRMC1 PSAT1 CNTN1 LMF1 GPM6B CA10 ALCAM OLIG1 TNR SCD5 SERINC5 P2RX7 PCDHGC3 BCAN PMP2 PLAAT1 TNS3 SCRG1 SIRT2 RTKN FXYD6 DBI PHYHIPL TTYH1 LHFPL3 PLLP CADM2 PTPRZ1 PLPPR1 RAB31 NKAIN4 PACC1

Column: mmc3.xlsx-GBM_signatures-NefNPC
Genes (85): GRIK2 CD24 PAK3 ELMO1 MAP2 ENO2 MAP1B RND3 LRRN1 ADGRG1 NPPA CRABP1 SHD FNBP1L MEST LMF1 SEZ6 OLIG1 TSPAN13 NFIB IGFBPL1 ATP1B1 CEP170 DLL3 CD200 FXYD6 STMN1 DYNC1I1 AMOTL2 STMN2 PTPRS NSG1 PCBP4 ABAT NFIX DCX TUBB3 LBH PKIA BCAN GNG3 NEU4 SEZ6L NDRG4 ETV1 JPT1 SCG3 SOX11 ASCL1 MLLT11 CHD7 MYT1 TCF12 NSG2 BEX1 SNAP25 TUBB2A NXPH1 HIP1 DPYSL3 DLL1 SOX4 HES6 DDAH2 GLCCI1 RBFOX2 MARCKSL1 SEPTIN3 TUBA1A ELAVL4 TNR NREP BTG2 TAGLN3 BLCAP DPYSL5 PFN2 DLX5 TCF4 DBN1 KIF5A SERINC5 UCHL1 KIF5C STMN4

Column: mmc3.xlsx-GBM_signatures-VerMES
Genes (216): SP100 RRAS SLC10A3 SYNGR2 PTPN6 CRYBG1 LTBP2 COL8A2 TLR4 CYTIP TNFRSF1B ITGB2 PTPN22 PLS3 ADAM12 FXYD5 ICAM3 CEBPB HEXB ANXA4 LRRFIP1 COLGALT1 ENG FES ELF4 UCP2 EMP3 MGAT1 GNA15 VAMP5 THEMIS2 TNFAIP8 MVP SEC24D C1orf54 S100A13 PLK3 TNFRSF11A GCNT1 BDKRB2 CASP8 PDPN FOLR2 SFT2D2 AMPD3 TEC CLIC1 SRPX2 TIMP1 C5AR1 VDR ITGAM RABGAP1L RHOG TYMP LCP2 LOX RAB27A ASL IL15RA WIPF1 CASP1 STXBP2 LAIR1 SH2B3 S100A4 CTSZ SLC16A3 TGOLN2 MAN1A1 SCPEP1 DAB2 MSR1 STAB1 CTSC PTGER4 ALOX5 IL4R TRPM2 LAPTM5 DCBLD2 LY96 WWTR1 UAP1 SERPINA1 FURIN GRN ACSL1 COL1A1 MFSD1 PLA2G15 RUNX2 ALDH3B1 RAC2 CSTA RAB32 MYH9 TES CDCP1 TNFRSF1A MYOF KYNU CD14 DSE SLC11A1 TRIM22 SQOR SYPL1 CNN2 MGST2 MAN2B1 SWAP70 FHL2 STAT6 YAP1 CD2AP IFI30 CASP5 SERPINE1 LTBP1 CHI3L1 PROCR PIGP CYBRD1 COPZ2 TGFBR2 ARHGAP29 ANXA1 LHFPL2 MAPK13 COL1A2 THBD FCGR2B EFEMP2 CPQ CAVIN1 FCGR2A PYGL CD4 SHC1 TMBIM1 ARSJ CTSB RAB11FIP1 MAFB COL5A1 LILRB2 RELB NCF4 TNFAIP3 MRC2 LILRB3 PLAU CYTH4 TRIM38 NCF2 MAN2A1 FNDC3B CAST SLAMF8 DOK3 PHF11 HEXA ANXA2 LGALS3 POLD4 DRAM1 CCR5 ARPC1B PLBD1 DSC2 P4HA2 RBKS TCIRG1 RBM47 RBMS1 IGFBP6 SIGLEC7 EHD2 ST14 PLAUR IL1R1 TLR2 NPC2 CASP4 SIGLEC9 FPR3 HFE THBS1 MYO1F PTPRC LCP1 NOD2 ZNF217 LY75 S100A11 ITGA4 SAT1 FHOD1 NRP1 FMNL1 IQGAP1 MS4A4A BLVRB TRADD TGFBI BATF CLCF1 BNC2 MCUB LAMB1 CLEC2B HK3 LGALS1 ITGA5 ACP3

Column: mmc3.xlsx-GBM_signatures-VerCL
Genes (161): MYO5C PTPRA FBXO17 ACSS3 SOCS2 NDP LAMB2 PEPD VPS16 ZNF671 GARRE1 LRP5 RASGRP1 ZNF211 ADAM19 LRFN3 FZD3 NPEPL1 PCSK5 EYA2 ERCC2 SHFL OSBPL3 ZNF235 HS3ST3B1 DMWD GNG7 PRPF31 EPHB4 GLG1 RGS12 B3GALT1 ADGRE5 SEPTIN11 RBM42 IRS2 ANXA5 LRP10 ACSBG1 FZD7 ABCD2 SCAMP4 GRIK5 TGIF2 KLHDC8A KLHL25 JAG1 TRIP6 ZNF446 RFX2 MCC KCNF1 EGFR WSCD1 CDH6 RGS6 DOCK6 ZNF606 R3HDM4 PLIN3 ACSL3 POFUT1 GALNT4 PRKD2 SLC12A4 ZNF45 SEMA6A VAV3 SLC4A4 NOS2 GAS1 RBCK1 SLC2A10 EXTL3 ZNF227 SLC6A9 ELOVL2 RIN1 ZNF264 LMO2 TGFB3 CAMK2B GLI2 ILK DAG1 FGFR3 PTPN14 GRIK1 TMED1 CDK6 TLE2 TEAD3 LHFPL6 ARAP3 PDGFA ITGB8 PIPOX PMP22 ADGRG1 CC2D1A MEIS1 APBA3 SARS2 BLM CREB5 ZNF112 ZNF304 SHOX2 MEOX2 TMEM147 BMAL1 QTRT1 SOX9 JUND TRIB2 BTBD2 ZNF134 TMEM161A SIPA1L1 CDH2 PLA2G5 ITGA7 POLR1G SNTA1 MAB21L1 HSPBP1 DENND2A CLIP2 CD151 ZNF419 NES HMG20B DLC1 MEGF8 SSH3 RFXANK GNAS SPRY2 NR2E1 AKT2 NPAS3 GJA1 SEMA6D NR2F6 GSTK1 IRF3 CALM1 ZNF8 CARMIL1 SMO ZNF20 ZFHX4 LFNG KEAP1 CDH4 TBX2 POMT2 KLHL4 SLC6A11 ARAP2 MLC1

Column: mmc3.xlsx-GBM_signatures-VerNL
Genes (127): TPM3 FBXO3 ORC4 SH3GL3 CLCA4 CCDC121 POPDC3 PRPSAP2 ATRNL1 TTPA ANXA3 RERGL HPCA S1PR1 PPA1 GRM3 CUTC ARRB1 EVI2A REPS2 PPFIA2 HPCAL4 GNAI1 PPP2R5A MDH1 SLC16A7 SNX11 FHIT BEST1 GRM1 ADD3 SGK3 MAT2B HPRT1 YPEL5 AGTPBP1 ENPP2 PARP8 MBP GABARAPL2 ATP5PB GUK1 SLCO1A2 ROGDI PEX19 KCNK1 USP33 NANOS1 CRYM ETNPPL MMD SLC30A10 EDIL3 FEZF2 CALM2 PDE6D KCNJ3 VIP RND1 SIRT5 DHRS9 ACYP2 CDC42 SNCG PLCL1 BASP1 GPR22 SPAST NDRG2 NSL1 CRYZL1 CRBN MRPL49 CHN1 NTSR2 ENPP4 ZSCAN31 CASQ1 MYBPC1 LYRM9 UROS GABRB2 TSNAX NDUFS3 SLC31A2 DYNC1I1 ANXA7 UGT8 CRYL1 MAGEH1 SHTN1 ACSL4 CYRIB CA4 EPB41L3 TTC1 SH3GL2 FUT9 SELENOW LYRM1 SERPINI1 SCHIP1 PGBD5 TCEAL1 VSX1 IMPA1 BCAS1 TMEM144 AKR7A3 PPP1R1A CCK MORF4L2 CYTH1 ANKRD46 FXYD1 CPNE6 MGST3 CAMK2G THTPA MSRB2 PEX11B ATP5MG TCEAL2 SAR1A ANKS1B COX5B SELENOP

Column: mmc3.xlsx-GBM_signatures-VerPN
Genes (176): BCL7A MAP2 IL1RAPL1 NR0B1 SORCS3 SOX11 CSPG5 FAM110B KLRC3 HOXD3 PAK3 PAFAH1B3 SRGAP3 RNFT2 GRID2 LPAR4 STMN1 FERMT1 RALGPS2 KLRC4 MYO10 ATP1A3 ZFP69B PODXL2 CHD7 TTYH1 SOX4 ACTR1A CRMP1 PAK5 PPM1D PLAAT1 SEC61A2 ZNF821 MTSS1 MAPT CLGN DLL3 EPHB1 CASK CA10 DNM3 MARCKS DPP6 NRXN1 GSK3B YPEL1 GADD45G DPF1 ZEB2 TMEM35A KAT7 RBPJ MAST1 SLC1A1 DGKI ALCAM PLCB4 RUFY3 NKAIN1 FBXO21 CRB1 WASF1 KIF21B INAVA JPT1 SPTBN2 P2RX7 E2F3 PHLPP1 ATAD5 DCX SOX2 VEZF1 CDC25A KLRK1 VAX2 CXXC4 CDC7 ZNF184 TTC3 GPR17 PCDH11Y ARHGAP33 ZC4H2 MMP15 HMGB3 PURG MYB SLCO5A1 FHOD3 CELF3 TOX3 NKX2-2 ZNF286A BEX1 MARCKSL1 MLLT11 CDK5R1 ZNF711 LRP6 ERBB3 CDKN1B CNTN1 LRRTM4 SCG3 GPM6A ZNF804A AMOTL2 C1QL1 STMN4 ASCL1 ADGRL3 PFN2 NCALD KDM1A RALGPS1 FLRT1 CAMSAP2 REXO5 SCN3A NRXN2 FGF9 PDE10A ADGRB3 GSTA4 GNG4 EPB41 TOPBP1 GRIA2 MYT1 ATAT1 CILK1 PELI1 TMEFF1 JADE3 CKB RAB33A TMSB15A TMCC1 TSPAN3 MATR3 SOX10 NLGN3 ZNF510 MPPED2 ARHGEF9 FXYD6 PPM1E REEP1 DPYSL4 MMP16 SATB1 BCAN RAD21 SEZ6L DBN1 HDAC2 OLIG2 CLASP2 ZNF248 MCM10 ABAT TOP2B TAF5 NOL4 DUSP26 CBX1 DCAF7 PCDH11X GABRA3 RAP2A BCOR CSNK1E NCAM1 MVB12B

Column: mmc3.xlsx-GBM_signatures-GLYC
Genes (200): ALDOB PGM2 PPP2CB SDC1 SLC25A13 ANG KIF2A B3GNT3 B3GAT3 TXN SRD5A3 POLR3K VCAN CHST4 COPB2 EFNA3 ALDH9A1 SLC37A4 ALDH7A1 GYS1 CHST2 GALK1 TPI1 PHKA2 RRAGD GALK2 NT5E CLDN3 TGFBI HK2 FBP2 ARTN GOT2 PSMC4 PAM AGRN STC1 TPST1 G6PD STMN1 IGFBP3 PDK3 IER3 PPIA CHPF2 PGK1 TGFA CITED2 LDHA GUSB EGFR GAPDHS ISG20 B4GALT2 LDHC ENO2 DPYSL4 GAL3ST1 P4HA2 HDLBP MDH2 PC CLDN9 CDK1 SDC2 SOX9 FKBP4 MPI GFPT1 NDUFV3 COG2 MED24 TFF3 FUT8 QSOX1 DSC2 SPAG4 KDELR3 COL5A1 ANKZF1 PPFIA4 NDST3 GCLC TPBG NSDHL CYB5A NANP CHST12 GLCE GLRX TALDO1 ELF3 ENO1 RARS1 DEPDC1 GPC3 ADORA2B PYGB ZNF292 ERO1A CACNA1H AK4 HAX1 AGL B4GALT4 GOT1 PFKFB1 IDH1 EXT1 TKTL1 SDHC RBCK1 GNE CHPF RPE STC2 LHX9 PFKP ALG1 GMPPA MIOX UGP2 CLN6 CHST1 BPNT1 BIK SDC3 HMMR IDUA AURKA FAM162A PGAM2 HSPA5 PKM LCT CXCR4 CENPA NASP CTH ME2 GNPDA1 ME1 IL13RA1 DDIT4 GALE PGAM1 VLDLR PGLS MDH1 CHST6 P4HA1 LHPP SOD1 CAPN5 VEGFA HS2ST1 ARPP19 GFUS PLOD1 XYLT2 PAXIP1 NOL3 PYGL PKP2 HOMER1 MERTK CASP6 PRPS1 GYS2 ABCB6 MIF PMM2 EXT2 SLC16A3 GPR87 ANGPTL4 SAP30 ALDOA AKR1A1 KIF20A CD44 PLOD2 B4GALT1 GPC4 HS6ST2 GPC1 DLD DCN AK3 SLC35A3 IRS2 MXI1 SLC25A10 B3GALT6 MET GMPPB EGLN3 B4GALT7 B3GAT1 ECD

Column: mmc3.xlsx-GBM_signatures-KEGG_CC
Genes (124): CDC6 BUB1B TP53 MAD2L2 RAD21 E2F3 CCNH GADD45A YWHAQ CDKN2B CCNA1 YWHAH SMC1B ABL1 ATR E2F2 CCND2 CDC25C RBL2 CCNE2 CCNE1 ANAPC13 CUL1 ANAPC7 MAD2L1 CREBBP SMAD2 GADD45B MCM7 RB1 CCND3 ANAPC11 CDC26 CCNB1 WEE2 YWHAZ ANAPC4 SMAD4 E2F4 BUB1 CCNB2 CDKN2A YWHAB GADD45G SKP2 ANAPC2 CDKN1C TFDP2 MCM3 CHEK1 CDC16 YWHAG CDK4 E2F1 RBL1 CDC7 CDKN1A E2F5 PTTG1 ORC1 GSK3B STAG2 SMC3 TGFB3 TTK PKMYT1 HDAC2 CDC23 ZBTB17 RBX1 ORC3 ANAPC1 MDM2 ATM FZR1 MCM5 CCNB3 CDKN1B CDC14A SFN CDK2 CDC14B STAG1 ANAPC5 PLK1 CDK7 YWHAE CDC25B EP300 MCM2 CDK1 HDAC1 PCNA MYC CDKN2C ORC2 SMAD3 CDKN2D SKP1 PRKDC WEE1 PTTG2 CCNA2 ANAPC10 SMC1A CCND1 MAD1L1 MCM4 MCM6 CDC20 TGFB2 CDC45 CDC25A CDC27 ESPL1 BUB3 CDK6 ORC5 DBF4 TFDP1 CHEK2 ORC4 TGFB1 ORC6

Column: mmc3.xlsx-GBM_signatures-PD-L1
Genes (43): PLEK CD226 FPR3 GBP1 GBP4 CCR5 TRIM22 LCP2 TIGIT IL2RB APOL6 P2RY10 CD274 STX11 CD86 PDCD1LG2 PARP14 SLFN12L STAT1 CLEC7A TAGAP CD84 JAK2 SAMD9L EVI2B MNDA TLR8 PTPRC CXCL10 SAMSN1 CD53 FYB1 ITK DOCK2 GBP5 TFEC ICOS CD3G CD80 IFIT3 IGSF6 CYBB GPR174

Column: mmc4.xlsx-GSE131928-Corr_w_NefMES
Genes (10): ATF3 FOSL2 EPAS1 BHLHE40 CEBPB RREB1 RUNX1 PLSCR1 MAF CEBPD

Column: mmc4.xlsx-GSE131928-Corr_w_NefNPC
Genes (10): MYT1 ASCL1 TCF12 NFIB SOX11 SOX4 ZNF462 TSC22D1 CXXC4 TCF4

Column: mmc4.xlsx-GSE131928-Corr_w_VerMES
Genes (10): SPI1 IRF8 PRDM1 STAT6 CEBPD BHLHE40 CEBPB RREB1 BHLHE41 FOSL2

Column: mmc4.xlsx-GSE131928-Corr_w_VerPN
Genes (10): TSC22D1 SOX6 MYT1 CXXC4 TCF12 ASCL1 SOX4 SOX11 ZNF462 NFIB

Column: mmc4.xlsx-TCGA-Corr_w_NefMES
Genes (10): ZFHX4 ZFP92 ZNF385A BMAL1 SLC2A4RG TFCP2L1 DMRTA2 OTX1 MEOX2 MAF

Column: mmc4.xlsx-TCGA-Corr_w_NefNPC
Genes (10): HES6 ZNF32 ZBTB18 SOHLH2 LHX3 ZNF729 ZNF706 PAX2 ASCL1 GTF2B

Column: mmc4.xlsx-TCGA-Corr_w_VerMES
Genes (10): ZNF600 ZFHX3 TFCP2L1 ZFHX4 BMAL1 SLC2A4RG SALL4 ZNF521 MEOX2 RREB1

Column: mmc4.xlsx-TCGA-Corr_w_VerPN
Genes (10): ZNF729 HES6 ZFP42 LHX3 ASCL1 TBPL1 GTF2B ZNF32 THAP3 GTF3A
